Source: Rummagene, which extracts columns of genes from supplementary tables. Genes are given as human symbols even where the study used another organism, and not in the table's order.

Genes (17): POLA1, CXorf58, PCYT1B, MAGEB5, DDX53, PRDX4, ACOT9, KLHL15, ZFX, SAT1, PDK3, EIF2S3, ARX, MAGEB6, APOO, MAGEB18, PTCHD1
Column: v1.xml-Table_1-Gene_name

Genes (9): PPEF1, GRPR, CNKSR2, IL1RAPL1, SH3KBP1, TAB3, MBTPS2, SMS, EIF1AX
Column: v1.xml-Table_2-Gene_name

Paper: PMC2714970
